Paper: PMC5540272
Gene lists read by software from the paper's tables and supplementary files (Rummagene). Names were converted to human gene symbols, whatever the organism studied; row order is not kept.

Column: pone.0180541.s003.xls-Sheet0-Unnamed_0
Caption: Changes in stem cell-related genes identified with Ingenuity pathway analysis for gene expression profiles of HCT116 p53-null cells treated with ONC201 (10 μM) for 48 h.Fold change relative to DMSO treated cells.(XLS)  Click here for additional data file
Genes (15): BIRC5, CCND3, CDC25C, CDK1, DKK1, DNMT1, E2F2, ID2, JUN, MGST2, MGST3, PRKAB2, SLC2A1, STMN1, TUBB

Column: pone.0180541.s006.xlsx-sheet1-Unnamed_1
Caption: (3.7-fold) and TCF3 (1.8-fold) in RKO wt cells but not in ONC201-resistant RKO cells (**S6 Table**)  Stem cell-related changes in gene expression in RKO wild-type and ONC201-resistant cells treated with ONC201 (5 μM) for 48 h.Fold change relative to DMSO treated cells.(XLSX)  Click here for additional data file
Genes (5): CCNB1, FZD4, HES7, ID1, TCF3

Column: pone.0180541.s007.xlsx-Sheet1-Unnamed_2
Caption: TCF3 (D stat = 0.253) and HES7 (D stat = 0.254) expression was observed (**S7 Table**)  P value and D statistic for correlation of ONC201 efficacy in GDSC screen with pretreatment expression of select CSC-related genes.(XLSX)  Click here for additional data file
Genes (13): ABCB5, ALDH7A1, CCNB1, CD44, FZD2, FZD4, HES7, ID2, ID3, KLF9, TCF3, TCF7L2, WNT16

Column: pone.0180541.s002.xls-Sheet0-Unnamed_0
Caption: transcription factors and signaling pathways are significantly modulated by the compound (Fig 1A and **S2**)  Stem cell transcription factor changes identified with Ingenuity pathway analysis for gene expression profiles of HCT116 p53-null cells treated with ONC201 (10 μM) for 48h.Fold change relative to DMSO treated cells.(XLS)  Click here for additional data file
Genes (13): BBC3, BIRC5, CHEK2, DDIT3, JUN, MYB, NHERF1, PLAU, PLAUR, PTTG1, SESN2, SGK1, TCF7L2

Column: pone.0180541.s001.xlsx-Sheet1-Unnamed_0
Caption: by dissociation curves for every sample. The primers for the markers are listed in **S1 Table**  List of qRT-PCR primers.(XLSX)  Click here for additional data file
Genes (16): ABCB5, ALDH1A1, ALDH7A1, BMI1, CD24, CD44, ID1, ID2, ID3, KLF9, LGR5, NANOG, PROM1, SOX2, TCF7L2, WNT16
